Paper: PMC9334658
Source: Rummagene, which extracts columns of genes from supplementary tables. Genes are given as human symbols even where the study used another organism, and not in the table's order.

Column: fgene-13-899883.nxml--Gene
Caption: 0.621; GSE16011, r = 0.296; Rembrandt, r = 0.169; and TCGA, r = 0.565 (**Table 1**)  Correlation analysis between SYK expression and the mRNA expression of immune checkpoint markers in diffuse gliomasPearson rBTLACD160CD200CD200R1CD244CD27CD274CD276CD28CD40CD44CD48CD70CD80CD86CTLA4HAVCR2HHLA2ICOSICOSLGLAG3LAIR1LGALS9NRP1PDCD1PDCD1LG2TMIGD2TNFRSF18TNFRSF25TNFRSF4TNFRSF8TNFRSF9TNFSF14TNFSF15TNFSF18TNFSF9VTCN1
Genes (37): BTLA, CD160, CD200, CD200R1, CD244, CD27, CD274, CD276, CD28, CD40, CD44, CD48, CD70, CD80, CD86, CTLA4, HAVCR2, HHLA2, ICOS, ICOSLG, LAG3, LAIR1, LGALS9, NRP1, PDCD1, PDCD1LG2, TMIGD2, TNFRSF18, TNFRSF25, TNFRSF4, TNFRSF8, TNFRSF9, TNFSF14, TNFSF15, TNFSF18, TNFSF9, VTCN1
